Paper: PMC3023298
Source: Rummagene, which extracts columns of genes from supplementary tables. Genes are given as human symbols even where the study used another organism, and not in the table's order.

Column: pharmaceuticals-03-00839.nxml--Gene
Caption: up ~10% or less of all ALS cases. ALS-linked mutations occur in the genes (**Table 4**)  Mutant/Polymorphic Genes Linked to Familial ALSSOD1AlsinSETXFUSVAPBDCTN1TARDBPFIG4ANGNEFHPRPHSMNDPP6
Genes (11): SOD1, FUS, VAPB, SETX, NEFH, FIG4, DPP6, DCTN1, TARDBP, PRPH, ANG
